Paper: PMC8779337
Source: Rummagene, which extracts columns of genes from supplementary tables. Genes are given as human symbols even where the study used another organism, and not in the table's order.

Column: viruses-14-00090.nxml--Gene_Symbol
Caption: modification as well as the up-regulated gene ABO (Histo-blood group ABO system transferase) gene (**Table 4**)  List of DE genes found between CD4+CD8+ DP cells of D+L and D-L cohortsReduced expression in CD4+CD8+ DP cells of D+L cohortDNAJB1NR4A2B3GNT7SLC45A1Higher expression in CD4+CD8+ DP cells of D+L cohortABO
Genes (5): ABO, B3GNT7, DNAJB1, NR4A2, SLC45A1
